Paper: PMC4157856
Source: Rummagene, which extracts columns of genes from supplementary tables. Genes are given as human symbols even where the study used another organism, and not in the table's order.

Column: pone.0107050.pdf-0-aGene
Genes (6): KRT19, MMP7, SGO1, NPM3, LPL, BMP4
